Paper: PMC11513855
Source: Rummagene, which extracts columns of genes from supplementary tables. Genes are given as human symbols even where the study used another organism, and not in the table's order.

Column: mmc1.pdf-1-Cytokine_Chemokine; mmc2.pdf-30-Cytokine_Chemokine
Genes (16): CCL2, CCL5, CXCL10, CXCL9, IL10, IL13, IL15, IL2, IL4, IL5, IL6, IL7, IL9, LIF, TNF, VEGFA

Column: mmc1.pdf-2-Cytokine_Chemokin; mmc2.pdf-31-Cytokine_Chemokin
Genes (19): CALCA, CCL2, CCL5, CXCL10, CXCL9, IL10, IL13, IL15, IL17A, IL2, IL3, IL4, IL5, IL6, IL7, IL9, LIF, TNF, VEGFA
